Paper: PMC8474405 (part 8 of 11)
Gene lists read by software from the paper's tables and supplementary files (Rummagene). Names were converted to human gene symbols, whatever the organism studied; row order is not kept.

Column: mmc5.xlsx-Bx-Gene_refGene
Caption: Patient SCLC 2 Annotated Mutations by Sample
Genes (238): DENND1C, PKD1L2, FAM114A1, TSC22D3, BCLAF3, RXFP1, ADGRA1, KRTAP4-3, MTUS2, FAM47C, CDKL5, ARHGEF3, FMR1, PIN4, GSTT2B, BRINP2, PTGFR, GRIA4, ARMC3, ATAD3B, FMN1, CHN1, MAML3, CHRD, OR10G4, RNF113A, TCEAL3, STYK1, OTOGL, FRG2B, KRTAP9-8, CNTNAP5, MCHR2, TRPC4, COL5A3, RIPPLY2, CTSK, SYNPO2, NFYA, GLUD2, BUB1B, IL1RAPL1, SH3KBP1, TRO, CCT6B, YY2, SPATA3, PIK3CG, UCP1, SERPINI2, OR4L1, SCNN1D, PAK2, NACAD, GRIK5, PRG4, FRMPD2, PCDHB4, FGFR4, IL33R, HIVEP2, OPRM1, GPR137C, CUBN, CCDC86, PGR, TARP, PCDHB2, KHSRP, MAP10, OR2M3, BNIP5, MYO5C, PRUNE2, CTAG2, HPS3, LRP1B, TM9SF1, XPO4, RIMBP3, PCDHB13, OR2M4, MDGA2, RPL10, ZDHHC18, C1orf141, MUC16, PSG8, ADRA1A, FAM135B, STMN4, FCGBP, PTGER3, TST, PORCN, SLC8A3, METRNL, ALDH1A1, MOSPD2, MICAL1, PDLIM7, TP53, KRT75, GYS1, DEFB118, ZNF534, PCDHGA12, ADRA1D, C10orf95, ZIC3, SIGLEC1, SLC12A7, N4BP2L1, LDB1, SLC17A5, FGD1, OR5M9, CDK16, PCGF2, ZFP92, PQBP1, ENOX2, ANAPC2, KIF12, HS6ST1, STEEP1, APOBR, NFKB1, ETAA1, ACSM2B, LIPG, NEGR1, ATP7A, CSMD2, BLTP1, SMPD4, PARD3, CEBPB, NGEF, MUC4, CCNB3, YBX3, UTP23, COL5A2, ZNF383, GAD2, F5, ARFGEF2, ZNF324B, APBA1, PCDH15, KRTAP2-2, COL4A5, FBN2, ITM2A, CYP2A13, MAP7D3, AGAP4, TPBGL, GLCCI1, KIRREL3, ALK, ADH4, INTS4, FOLH1, GCSH, F13B, MCF2, ZMYM3, PCDH10, ZNF536, PKHD1, OLFM3, TTN, GFRAL, CTNNA2, MBTPS2, DUOXA2, ZNF28, TCEAL4, MAGED1, GFM1, PTPRD, PLXNA3, STAG1, ZNF98, PRSS3, PC, ZFHX4, OR51V1, SLIT1, MAGEA4, FNDC1, ST6GALNAC6, ZNF737, KCNH8, RFPL1, ZNF716, GPAA1, MLKL, MEP1B, CNTNAP4, NTM, MYH6, KMT2C, ING3, FAM184A, FGF13, ARPIN, SULT4A1, BRINP1, CFAP47, USH2A, USP51, MAGEH1, TOX, ITLN2, PLD5, ACP1, TBL1X, ZC3H11A, XIRP1, IGSF9B, NHS, OR9A4, ANKRD30B, LAMP2, WDR13, RNF144A, KRTAP4-9, HDAC2, PHLDB2, ZFP64, GLRA3, STAU2, PITX2, ZNF711, PCDHGA3

Column: mmc5.xlsx-T1-Gene_refGene
Caption: Patient SCLC 2 Annotated Mutations by Sample
Genes (240): IL33R, FGF13, BCLAF3, FGD1, RGPD3, CEBPB, CDK16, ZNF711, ZNF28, LAMP2, ZNF324B, WASHC1, PIK3CG, YBX3, ZFHX4, ANKRD30B, ZFP64, GRIK5, PKHD1, GYS1, PLXNA3, PCDHB2, MDGA2, YY2, TBL1X, MCF2, SERPINI2, PCDHB13, GFRAL, ZIC3, KRT75, ZFP92, FNDC1, PKDREJ, ZNF814, TP53, SLIT1, MLKL, OR2T33, KCNH8, CUBN, NFKB1, ACP1, GRIA4, COL4A5, PHF2, STYK1, OPRM1, EPHA1, SPATA3, OR5M9, MAGEH1, PDLIM7, ADRA1D, OR51V1, ENOX2, PGR, DSPP, ITLN2, TTN, MTUS2, RIPPLY2, PTPRD, HIVEP2, WDR13, TPBGL, ACSM2B, APBA1, TCEAL3, GLCCI1, COL5A3, KIRREL3, TOX, PCDH15, PAK2, PORCN, PHLDB2, DPP6, ARHGEF3, CFAP47, APOBR, PCGF2, STEEP1, KRTAP10-7, MBTPS2, NDUFB11, RXFP1, PKD1L2, IL1RAPL1, LIPG, LDB1, CFAP69, USH2A, UGCG, SH3KBP1, MYH6, SULT4A1, AP3S1, ST6GALNAC6, FRMPD2, AGL, ARG2, CTAG2, UBC, BLTP1, CHRD, FAM114A1, MCHR2, ANKRD36C, IGSF9B, OLFM3, CCDC86, TBC1D26, FAM135B, PRUNE2, ZNF383, MUC19, ZNF534, GPAA1, TRO, USP51, PITX2, SLC12A7, FMN1, MUC16, BUB1B, MAP10, RNF144A, F8, FGFR4, OR2M3, NBPF3, MEP1B, PABPC3, ING3, NEGR1, ZC3H11A, NTM, ZDHHC18, GLUD2, XPO4, NGEF, PABIR3, PC, ASAH2B, CDKL5, PCDH10, UCP1, CTNNA2, F13B, PTGFR, CYLC1, HOMER2, DENND1C, SLC8A3, OR9A4, OTOGL, FBN2, KIF12, PTGER3, CHN1, ARFGEF2, MAP7D3, KHSRP, ADGRA1, ZNF536, OR2M4, MYO5C, PSG8, TRPC4, PLD5, CCER2, RNF113A, PRG4, ANAPC2, BNIP5, TRMO, FRG2B, FMR1, TST, RPL10, ALK, F5, XIRP1, ITM2A, PCDHGA12, LRP1B, FAM47C, METRNL, IL1R2, FAM184A, SCNN1D, CYP2A13, ZMYM3, TM9SF1, TSC22D3, MAGEA4, DEFB118, NHS, COL5A2, CCT6B, FCGBP, PARD3, GLIS1, RYR2, CSMD2, CNTNAP4, COL6A5, CTSK, MOSPD2, CNTNAP5, SLC17A5, PQBP1, C10orf95, TCEAL4, NFYA, CCNB3, SIGLEC1, BRWD3, ZNF98, ZNF135, SPDYE1, STAU2, STMN4, GAD2, ZNF716, BRINP2, BRINP1, ALDH1A1, MAGED1, PIN4, MICAL1, ATP7A, GLRA3, PCDHB8, PCDHB4, ITIH6, XRCC5, PCDHB12, DSG1

Column: mmc5.xlsx-T2-Gene_refGene
Caption: Patient SCLC 2 Annotated Mutations by Sample
Genes (240): MDGA2, ZNF324B, NPIPB9, MEFV, DSG1, CUBN, NFYA, ARHGEF26, CFAP47, UGCG, PKD1L2, ANAPC2, DEFB118, ZIC3, PCDHB13, WDR13, FNDC1, PLXNA3, CHRD, OLFM3, CTAG2, CFAP69, VCX3B, WASHC1, LIPG, KIF12, TP53, HOMER2, OTOGL, PCDH15, GFRAL, GLUD2, RXFP1, CCDC86, BUB1B, CDKL5, ACP1, NPIPA1, SULT4A1, PQBP1, PABIR3, ITLN2, TBC1D26, UBC, PTGFR, PIK3CG, RYR2, ZNF814, YY2, PORCN, DENND1C, STMN4, METRNL, CSMD2, ZNF536, SH3KBP1, LDB1, FCGBP, ITM2A, CTNNA2, STEEP1, BLTP1, NFKB1, TM9SF1, MYO5C, FBN2, CCT6B, LAMP2, XPO4, PCDH10, MCF2, FAM184A, BRINP1, TNFRSF19, PHLDB2, C10orf95, F5, ADRA1D, OR2M3, TTN, RNF113A, OR51V1, MBTPS2, ARFGEF2, ZNF92, SIGLEC1, ZMYND11, HCAR2, APBA1, ITIH6, ZFHX4, PKHD1, NGEF, CEBPB, CCNB3, PRG4, YBX3, GLCCI1, RIPPLY2, TRO, TSC22D3, ANKRD36C, COL6A5, USP51, MYH6, CNTNAP4, MEP1B, TBL1X, MAGED1, KHSRP, FMR1, ACSM2B, RGPD3, APOBR, KLHL4, XRCC5, PCDHB12, FGFR4, IL33R, PAK2, DDX46, KRT75, ENOX2, MAGEH1, AGL, NHS, ZNF711, XIRP1, ING3, PC, PIN4, MUC2, ZDHHC18, PITX2, ZFP64, ADGRA1, KCNH8, TST, ZNF98, PARD3, ZC3H11A, FGF13, OR9A4, CLCNKB, SLIT1, FAM135B, FAM47C, ALK, ARHGEF3, OPRM1, COL4A5, MICAL1, PLD5, OR5M9, ZNF383, PCDHGA12, PABPC3, PGR, TCEAL4, GAD2, SCNN1D, MCHR2, CTSK, CYLC1, PCGF2, SLC12A7, TRMO, MST1, PDLIM7, MLKL, ANKRD30B, NTM, IGSF9B, MTUS2, RNF144A, SERPINI2, ZNF28, ALDH1A1, BCLAF3, MUC16, KRTAP5-4, FMN1, PKDREJ, MUC17, ST6GALNAC6, SLC8A3, SLC17A5, FRMPD2, ZFP92, GLRA3, BRWD3, TCEAL3, FGD1, KIRREL3, HIVEP2, NDUFB11, PTGER3, TRPC4, EPHA1, F13B, USH2A, PTPRD, GPAA1, ZNF534, MAGEA4, MAP7D3, IL1RAPL1, TPBGL, CHN1, PSG8, MAP10, BNIP5, GRIA4, PRUNE2, NEGR1, FAM114A1, GRIK5, ATP7A, BRINP2, RPL10, LOC101059915, STYK1, HERC2, KRT6C, TOX, MOSPD2, COL5A3, GYS1, MUC19, ZMYM3, ZNF716, UCP1, DUOXA2, OR2M4, CYP2A13, CNTNAP5, COL5A2, STAU2, CDK16, SPATA3

Column: mmc5.xlsx-T3-Gene_refGene
Caption: Patient SCLC 2 Annotated Mutations by Sample
Genes (252): NFYA, STYK1, C10orf95, COL6A5, ALG13, ADRA1A, PKDREJ, FGD1, SCNN1D, ADRA1D, PCLO, ZMYM3, MYO5C, COL5A3, NDUFB11, MBTPS2, TRMO, STAU2, STEEP1, GLUD2, PRUNE2, HIVEP2, PTGER3, MUC16, CTNNA2, TST, GAD2, ADGRA1, RNF113A, PAK2, SERPINI2, IL1RAPL1, FOXE1, NFKB1, MDGA2, FAM184A, OPRM1, F13B, MEP1B, NTM, FNDC1, PIK3CG, TSC22D3, RYR2, TBL1X, KHSRP, VCX3B, USH2A, IGSF9B, PGR, PKD1L2, COL5A2, CYP2A13, SLC17A5, PCGF2, KRT6C, CFAP47, AWAT2, LRP1B, GRIK5, FAM47C, GYS1, DENND1C, NHS, GLRA3, MTUS2, GPAA1, RXFP1, PCMTD1, ZNF814, PHF2, STMN4, ZNF536, MICAL1, HCAR2, CDK16, CCT6B, FAM135B, YBX3, FRG2B, ITIH6, CCNB3, GOLGA8B, CTSK, PABPC3, KRTAP10-6, BNIP5, CEP170, PITX2, AGO2, AGL, OR2M3, ING4, POTED, DSG1, MUC2, PORCN, ANAPC2, ARHGEF3, MLKL, CDKL5, TP53, MCF2, EPHA1, CHN1, MST1, XPO4, GFRAL, MAP7D3, TRO, ZFP64, PCDHB13, ZNF534, KIF12, COL4A5, LDB1, ITM2A, PQBP1, ZDHHC18, FGFR4, TCEAL3, UCP1, CEBPB, RIPPLY2, FRMPD2, XIRP1, RNF144A, NEGR1, PSG8, CSMD2, BRINP2, PRG4, SLC8A3, BUB1B, PCDHB12, ING3, PTGFR, PCDH15, FMR1, DCHS2, NGEF, SH3KBP1, PARD3, ST6GALNAC6, ITLN2, ACP1, MAGEA4, METRNL, ZFHX4, BLTP1, KRT75, F5, MAGED1, PABIR3, TM9SF1, PLD5, ZC3H11A, OLFM3, ZNF716, LIPG, ZIC3, ZNF324B, ZNF711, ZNF383, RPL10, UQCRC2, CLSTN3, PCDHA6, DKK3, PC, KRTAP9-8, KIRREL3, GLCCI1, KCNH8, CNTNAP5, MOSPD2, CYP11B1, NOS1, ACSM2B, PLXNA3, OR5M9, ATP7A, ARFGEF2, PHLDB2, ALK, MAGEH1, PKHD1, FGF13, MYH6, BRINP1, YY2, ZFP92, ALDH1A1, OTOGL, HERC2, FAM114A1, SULT4A1, TTN, BCLAF3, TOX, MAP10, PDLIM7, POLE, WASHC1, OR51V1, USP51, LAMP2, OR2M4, FBN2, TBC1D26, SLC12A7, FAM219B, SPATA3, ENOX2, ASCL5, AP2B1, ZNF98, PTPRD, MCHR2, SIGLEC1, CYP4Z1, CCDC86, PCDHGA12, CNTNAP4, KRTAP5-5, ZNF28, CYLC1, PIN4, DEFB118, SPDYE1, CHRD, PCDHB8, SLIT1, CTAG2, GRIA4, PHF20L1, ANKRD30B, APOBR, CUBN, LCE2B, MUC17, TPBGL, HOMER2, PCDH10, FCGBP, OR9A4, TCEAL4, IL33R, APBA1, FMN1, WDR13, TRPC4

Column: mmc5.xlsx-T4-Gene_refGene
Caption: Patient SCLC 2 Annotated Mutations by Sample
Genes (240): NEGR1, PKD1L2, MICAL1, RGPD3, GLCCI1, RNF144A, PKDREJ, FBN2, CSMD2, TTN, PRG4, CNTNAP4, IGSF9B, ZNF98, CTNNA2, DSG1, IGF2, FGF13, CHRD, ALDH1A1, FGFR4, FCGBP, PCDH10, PCDHGA12, IL1RAPL1, F5, ACSM2B, KIRREL3, ZFP92, GRIK5, LRCH1, STMN4, PABPC3, ADGRA1, RIPPLY2, MLKL, ST6GALNAC6, FGD1, STEEP1, CCNB3, SERPINB8, ZIC3, ZNF28, NGEF, PORCN, CT45A7, RNF113A, ZMYM3, WDR13, PPEF1, USH2A, PCDHB13, METRNL, GLRA3, NTRK3, DEFB118, MUC17, MDGA2, PTGER3, GPAA1, CDKL5, CYP2A13, OPRM1, CTAG2, ARFGEF2, C10orf95, CCDC137, MAGEH1, RPL10, KHSRP, MCF2, TCEAL3, CFAP47, ITLN2, MAGEA4, F13B, ZFP64, MAP10, TP53, ZNF711, CUBN, ZDHHC18, LDB1, CNTNAP5, BCLAF3, GLUD2, CYLC1, YBX3, MYH6, CEBPB, MAP7D3, MYO5C, XPO4, TRPC4, STYK1, FAM184A, UCP1, GYS1, MEP1B, FMR1, TST, SLC25A26, TRMO, GAD2, PRUNE2, COL5A3, ZNF716, KRTAP10-6, SPTBN5, KRT75, LIPG, FNDC1, APBA1, ACP1, SERPINI2, NTM, ANKRD30B, OLFM3, FMN1, FAM47C, PCDH15, SPATA3, PITX2, BUB1B, ZNF383, HIVEP2, ZNF324B, CTSK, ANKRD36C, OR2M3, ATN1, PHLDB2, COL4A5, CST4, MOSPD2, PKHD1, RYR2, CCT6B, PCDHB12, MUC16, STAU2, LAMP2, FAM135B, PTPRD, ITIH6, PGR, ARHGEF3, NFYA, TRO, PTGFR, XIRP1, VSIG10, BNIP5, RXFP1, LRP1B, KIF12, TBC1D26, NHEJ1, NHS, KRTAP9-8, YY2, ZNF534, EPHA1, TSC22D3, ITM2A, PARD3, PLXNA3, PLD5, SLIT1, COL5A2, MUC2, SLC8A3, COL6A5, GFRAL, FAM114A1, WASHC2C, BLTP1, OR2M4, ENOX2, ANAPC1, BRINP2, PIN4, PC, PQBP1, OR5M9, PSG8, PABIR3, USP51, OTOGL, KANSL3, TPBGL, PRR32, NPIPB9, NFKB1, CHN1, SH3KBP1, MTUS2, FRMPD2, BRINP1, SIGLEC1, TCEAL4, ZNF536, SCNN1D, MUC19, NDUFB11, ZC3H11A, ADRA1D, TOX, TBL1X, ALK, MBTPS2, APOBR, SLC12A7, MAGED1, AGL, DENND1C, PIK3CG, GOLGA6L6, ANAPC2, OR51V1, PDLIM7, TM9SF1, MCHR2, ATP7A, CCDC86, PAK2, KRT6C, SLC17A5, SULT4A1, CDK16, KCNH8, FRG2B, IL33R, GRIA4, OR9A4, PCGF2, RFC1, SMPD4, ZFHX4, ING3

Column: mmc5.xlsx-T5-Gene_refGene
Caption: Patient SCLC 2 Annotated Mutations by Sample
Genes (240): ZMYM3, CFAP47, CTSK, OR2M4, BRINP1, OR9A4, PLXNA3, CDK16, PCDHB13, DENND1C, FAM135B, AGL, FNDC1, NHS, CYP2A13, CST4, ZFHX4, TSC22D3, CTNNA2, CYLC1, OTOGL, GRIK5, ZFP64, PORCN, ZNF716, ZNF844, KRT75, MAP10, PQBP1, TPBGL, OR2M3, LRP1B, GLCCI1, TCEAL3, IGSF9B, BLTP1, GAD2, WDR13, RBMXL3, ZNF711, GYS1, CDKL5, FAM47C, PCDH10, ZIC3, MCF2, ZNF383, HIVEP2, FBN2, EPHA1, LIPG, PCGF2, LCK, CTAG2, PC, PKHD1, HCAR2, RYR2, CEBPB, TST, POTED, PDLIM7, SLC19A1, GLRA3, SLC12A7, LAMP2, FMN1, ADARB2, APBA1, KIF12, NFKB1, F8, FGD1, SLC17A5, KCNH8, ALK, FGFR4, TCHH, PARD3, BCLAF3, PHLDB2, MAP7D3, NGEF, TP53, FCGBP, GFRAL, SERPINI2, ATP7A, CHRD, CCNB3, PCMTD1, CNTNAP4, PTGFR, ENOX2, PGR, SLIT1, IL33R, ZNF28, TRO, USP51, TBL1X, ACSM2B, COL5A2, RIMBP3, MOSPD2, MDC1, COL5A3, ALDH1A1, PTPRD, MEP1B, MCHR2, MUC17, PKD1L2, CSMD2, BRINP2, ST6GALNAC6, LDB1, TRMO, CUBN, STEEP1, USH2A, ANKRD36C, SPATA3, METRNL, PABPC3, RPL10, NPIPB9, ING3, STYK1, MUC19, DEFB118, XIRP1, F5, COL4A5, ADRA1D, PTGER3, SULT4A1, PLD5, ITM2A, PCDHB12, GM2A, KIRREL3, ACP1, ARFGEF2, PRUNE2, PIK3CG, TRPC4, OR51V1, TOX, KRTAP9-8, ANAPC2, FRG2B, MAGEA4, STMN4, RXFP1, ZFP92, IL1RAPL1, KHSRP, OLFM3, OPRM1, ITLN2, MTUS2, MAGEH1, ADGRA1, TTN, PCDHGA12, PITX2, NEGR1, MYH6, STAU2, UCP1, MICAL1, GLUD2, OR5M9, ZNF419, YY2, MYO5C, CNTNAP5, CHN1, ATAD2B, ZNF658, TBC1D26, PCDH15, MBTPS2, MLKL, FAM114A1, RBMX, ITIH6, COL6A5, MUC16, PABIR3, POTEM, XPO4, NFYA, NDUFB11, FGF13, PKDREJ, MDGA2, PAK2, FRMPD2, SH3KBP1, F13B, MAGED1, SCNN1D, BNIP5, KRT6C, NTM, BUB1B, FMR1, ZNF536, ZC3H11A, ZNF324B, ZDHHC18, OR5H2, FAM184A, PRG4, DDX11, SLC8A3, TCEAL4, PIN4, PHF2, C10orf95, ARHGEF3, ANKRD30B, CCT6B, RNF144A, ZNF98, GPAA1, PSG8, ZNF534, YBX3, RIPPLY2, APOBR, POM121, SIGLEC1, TM9SF1, RNF113A, CCDC86, DSG1, OTOP1

Column: mmc5.xlsx-T6-Gene_refGene
Caption: Patient SCLC 2 Annotated Mutations by Sample
Genes (246): GOLGA3, PITX2, FER1L5, LIPG, ZFP92, STMN4, PCDH15, ANAPC2, PCDHB12, NGEF, MYT1, PCDH10, COL5A2, MXRA7, OR5M9, TTN, GRIK5, HCAR2, TSC22D3, MDGA2, NFKB1, PLD5, MUC16, FMN1, PTPRD, TCEAL4, LAMP2, RNF113A, CFAP47, PTGER3, PC, GPAA1, RNF144A, STYK1, MLKL, ZNF383, OTOGL, PABIR3, FAM114A1, TPBGL, USP51, SLC17A5, CCNB3, UGCG, CUBN, UBR4, GM2A, PAK2, SLC8A3, ALOX15, GYS1, PIN4, ADRA1D, GAD2, FRMPD2, PCDHB8, MCHR2, COL4A5, RIPPLY2, ATP7A, PGR, ZFP64, TM9SF1, PCDHB13, VCX3B, CDKL5, MAGEA4, NDUFB11, ZFHX4, TRMO, ZMYM3, IL1RAPL1, WASHC1, HIVEP2, TRO, SPATA3, USP8, SULT4A1, PCDHGA12, STEEP1, PCDHB2, ZC3H11A, MUC19, SCNN1D, ITLN2, ING3, RXFP1, ARFGEF2, TBL1X, ST6GALNAC6, PHF8, ITM2A, USH2A, MTUS2, ZNF208, PKD1L2, IGSF9B, C10orf95, GLRA3, NHS, PKHD1, MAP10, ZNF777, CYP2A13, CHN1, AGL, FGF13, BUB1B, PARD3, MUC12, ZNF716, ALDH1A1, LRP1B, HS6ST1, BNIP5, KHSRP, DEFB118, BCLAF3, DSG1, FAM184A, OR2M3, KRTAP9-8, OR51V1, PHLDB2, FGD1, SH3KBP1, MYH6, OPRM1, MAGED1, ADGRA1, CTSK, FBN2, METRNL, PRG4, TOX, FCGBP, DENND1C, ZNF28, CHRD, TP53, EPHA1, FGFR4, FAM149A, MCF2, CSMD2, MOSPD2, KRT6C, BRINP2, MICAL1, GLUD2, ANKRD36C, YBX3, ZIC3, MAGEH1, WDR13, SERPINI2, NEGR1, ALK, PQBP1, NFYA, TST, COL6A5, APOBR, ZDHHC18, BLTP1, OR2M4, RPL10, GRIA4, ZNF98, PCGF2, UPK3A, CTNNA2, COL5A3, RIMBP3, KIRREL3, IL33R, UCP1, CDK16, SLC12A7, CYLC1, MAP7D3, FNDC1, ACP1, NTM, RASA4B, ANKRD30B, MBTPS2, YIPF1, CNTNAP4, MYO5C, CCT6B, FAM47C, PRUNE2, TBC1D26, KRT75, CTAG2, PIK3CG, XIRP1, BRINP1, RYR2, F5, CNTNAP5, ZNF92, FAM135B, BRWD3, ZNF536, STAU2, XPO4, TCEAL3, PLXNA3, F13B, PHF2, APBA1, ITIH6, ENOX2, SIGLEC1, ZNF711, ZNF534, GLCCI1, HOMER2, OR9A4, NLRP12, LDB1, CEBPB, SLC9B1, SLIT1, ZNF324B, NLRP2, PREX2, FMR1, PKDREJ, TRPC4, ACSM2B, PDLIM7, FRG2B, KIF12, MEP1B, CCDC86, KCNH8, PTGFR, PSG8, PORCN, OLFM3, ARHGEF3, YY2, GFRAL

Column: mmc5.xlsx-T7-Gene_refGene
Caption: Patient SCLC 2 Annotated Mutations by Sample
Genes (248): APBA1, F13B, PCDHB8, TBC1D26, ALDH1A1, SH3KBP1, COL5A2, NRXN3, DSG1, TM9SF1, SLC12A7, SIGLEC1, ZDHHC18, HS6ST1, PLXNA3, PRUNE2, SCNN1D, FGFR4, APOBR, MCHR2, FAM47C, SLC9B1, GPAA1, BRINP1, FMN1, PTGFR, CTSK, OR2M4, KIF12, ACSM2B, BCLAF3, SERPINI2, OLFM3, LDB1, F5, ANKRD30B, PABIR3, CSMD2, PKHD1, C10orf95, SULT4A1, CST4, USP20, CNTNAP4, PHLDB2, CCNB3, CYP2A13, ARHGEF3, CYLC1, DENND1C, OTOGL, PSG8, YY2, GYS1, NFYA, ADGRA1, PHF2, CEBPB, ANAPC2, ZNF28, ZMYM3, XIRP1, GABBR1, OR51V1, PCDHB13, OPRM1, FNDC1, COL5A3, FMR1, TSC22D3, FGD1, PITX2, ITIH6, RNF113A, PEX11A, LAMP2, MUC16, FAM184A, HCAR2, CNTNAP5, NGEF, PCGF2, DSPP, PCDHB12, EPHA10, NHS, FRG2B, KHSRP, PTPRD, ANKRD36C, MYO5C, CDKL5, ZNF534, MYH6, MEP1B, KRT75, AGL, KRT6C, NTNG2, MAP7D3, ITLN2, PARD3, TCEAL3, GLUD2, FAM135B, GLCCI1, BUB1B, CCDC86, CUBN, TRO, KIRREL3, PTGER3, ZFP64, ALK, MUC19, BNIP5, ACP1, MUCL3, PLD5, CHRD, OR5M9, STAU2, KIDINS220, LIPG, TP53, GFRAL, PCDH10, SLC17A5, IL1RAPL1, YBX3, PCDH15, ST6GALNAC6, UBC, CEP152, ZFP92, N4BP2L1, CCT6B, GAD2, NTM, GOLGA6L10, TTN, UCP1, KRTAP9-8, CEP170, SCML2, ZNF98, MUC2, SLC8A3, SPATA3, METRNL, PIK3CG, ZNF383, RPL10, FRMPD2, TST, THBD, MAGEH1, PAK2, DENND1B, MDGA2, STEEP1, ADRA1D, KCNH8, OR9A4, CTAG2, KRTAP10-6, IGSF9B, MAGEA4, COL6A5, FCGBP, RXFP1, GCC1, FBN2, TCEAL4, PKDREJ, PORCN, ZIC3, PC, EPHA1, XPO4, TBL1X, RIPPLY2, SLIT1, PKD1L2, PIN4, TRPC4, MBTPS2, PABPC3, PGR, MAGED1, CPAMD8, WDR13, TRMO, RYR2, RNF144A, COL4A5, MUC17, CTNNA2, STYK1, OR14A16, STMN4, MAP10, ZFHX4, MEFV, HIVEP2, ARFGEF2, PCDHGA12, ATP7A, CFAP47, MTUS2, PDLIM7, MCF2, MOSPD2, ENOX2, ZNF536, GRIK5, GRIA4, BRINP2, FAM114A1, NFKB1, CDK16, MLKL, ZNF716, FAT4, DEFB118, OR2M3, FGF13, ITM2A, ZNF711, BLTP1, IL33R, ZC3H11A, LRP1B, USH2A, TOX, MICAL1, ZNF324B, PRG4, CHN1, PQBP1, NDUFB11, ADARB2, ZNF814, PPEF1, TPBGL, ING3, NEGR1, USP51

Column: mmc5.xlsx-T8-Gene_refGene
Caption: Patient SCLC 2 Annotated Mutations by Sample
Genes (248): LDB1, PARD3, PIN4, GLUD2, MAGED1, XPO4, SIGLEC1, MUC19, ANKRD30B, COL5A3, IFNA17, ZNF98, APOBR, GPAA1, ZNF711, TST, COL5A2, VCX3B, TCEAL3, CTNNA2, CHN1, DSG1, LIPG, CTSK, CUBN, APBA1, ADRA1D, WASHC1, SLC17A5, FNDC1, PLD5, HCAR2, BUB1B, ING3, EPHX4, PC, PORCN, STMN4, DENND1C, CHRD, UCP1, ZIC3, SERPINI2, ZNF28, MBTPS2, PABIR3, PDLIM7, ADARB2, SPATA3, PRUNE2, PRG4, ATN1, YBX3, ADGRA1, BCLAF3, PACS2, PRB1, CTAG2, COL6A5, PKHD1, GRIA4, FAM114A1, PIK3CG, MCHR2, CSMD2, CNTNAP4, TM9SF1, ITM2A, PTGER3, CYP2A13, PCDHGA12, FGD1, MEP1B, TRO, STAU2, ZFP64, TRPC4, ST6GALNAC6, RIPPLY2, PCDHB12, SLC12A7, OR2M4, MCF2, FGF13, FBN2, STEEP1, DEFB118, ANAPC2, HIVEP2, OR2M3, CCDC86, OR51V1, MICAL1, NEGR1, OPRM1, ZMYM3, ZNF383, MLKL, ANKRD36C, CFAP47, CSNK1A1, GAK, MAGEA4, FAM47C, TP53, NHS, CDKL5, PITX2, RPL10, PCDHB13, TBL1X, ZNF324B, MYO5C, NTM, RPGR, NFKB1, TRDMT1, PKDREJ, LAMP2, DUOXA2, GLCCI1, FZD2, PCDH15, TPBGL, SCNN1D, CYLC1, GFRAL, ARHGEF3, CDK16, OLFM3, ZFP92, OR9A4, GRIK5, SULT4A1, ATP7A, ZNF814, PAK2, XIRP1, ALDH1A1, KIRREL3, ITIH6, CADPS2, IL33R, HOMER2, OTOGL, KIF12, BRWD3, NGEF, PSG8, NDUFB11, METRNL, MUC16, TBC1D26, FGFR4, ARFGEF2, LCE2C, ADAM2, GAD2, OTOP1, LRP1B, RXFP1, F13B, ALK, KRT75, KRTAP10-6, MOSPD2, SLIT1, PQBP1, PHLDB2, RNF144A, PLXNA3, GYS1, ACSM2B, MAP7D3, MAP10, TBC1D10A, ITLN2, BNIP5, ZNF536, F5, IL1RAPL1, TOX, ACP1, OR5M9, SH3KBP1, IGSF9B, TSC22D3, TNFSF8, FAM135B, ZDHHC18, RIMBP3, MYH6, MAGEH1, GLRA3, FCGBP, PCGF2, FMN1, FAM184A, FMR1, CEBPB, POTED, C10orf95, KHSRP, USP51, NFYA, TTN, ZNF534, PTGFR, TCEAL4, TRMO, RGPD3, CDIN1, CCT6B, ZNF501, BRINP2, RNF113A, RXRG, ENOX2, ZFHX4, PABPC3, CGREF1, BLTP1, YY2, KRTAP9-8, COL4A5, WDR13, ROBO4, KRT6C, BRINP1, PHF2, CNTNAP5, KCNH8, UGCG, RAB11FIP4, EPHA1, MTUS2, PCDH10, NPIPB11, SLC8A3, ZNF716, PTPRD, STYK1, MAN2B1, CCNB3, PKD1L2, USH2A, TCEAL5, PGR

Column: mmc5.xlsx-T9-Gene_refGene
Caption: Patient SCLC 2 Annotated Mutations by Sample
Genes (250): MAP10, FAM47C, FGFR4, MAGEH1, PITX2, LDB1, PSG8, ZNF324B, USH2A, AK1, EBPL, LRRC70, RNF113A, NTM, HIVEP2, ZC3H11A, MUC16, ZNF383, XIRP1, SH3KBP1, CHN1, GPAA1, UCP1, ING3, SCNN1D, SLC8A3, ITIH6, DEFB118, MAGEA4, SPATA3, RXFP1, ST6GALNAC6, KRT75, CCDC86, CFAP47, CTNNA2, PHLDB2, MTUS2, RYR2, CHRD, FER, PKHD1, OR2M3, ARHGEF3, EPHA1, FRG1, PCDHGA12, KIF12, ALDH1A1, GRIA4, OR2M4, NUP93, ZNF711, ZNF534, CYFIP1, KRTAP9-8, SLC17A5, BRINP2, BCLAF3, CNTNAP5, TTN, USP51, ZNF536, OLFM3, COL5A3, PLD5, MLKL, CCDC137, STEEP1, FMN1, PTPRD, IL1RAPL1, ATP7A, FGF13, PRUNE2, ITLN2, KIRREL3, PPEF1, ZMYM3, BRINP1, NHS, PRG4, METRNL, ZNF787, AHNAK, CDK16, FBN2, MBTPS2, BNIP5, C10orf95, YBX3, COL6A5, PABPC3, SULT4A1, CDKL5, ANKRD24, CUBN, TCEAL4, CSMD2, NPIPB9, PCDHB13, FRMPD2, OR51V1, ZIC3, FMR1, PCDHB12, MYO5C, PGR, CYP2A13, TRO, TCEAL3, MOSPD2, RNF144A, XPO4, PCDH15, ANKRD36C, ACCSL, PTGFR, ITM2A, ZNF814, PIK3CG, CNTNAP4, GLCCI1, TBC1D26, WASHC2C, ARFGEF2, F13B, KCNK17, ANKRD30B, KDM5A, ADRA1D, LIPG, MAP7D3, TP53, OR9A4, DSG1, PC, PABIR3, ZNF98, XPO7, CST4, PARD3, LAMP2, FGD1, PDLIM7, POTEI, NEGR1, TOX, SLIT1, NFKB1, BUB1B, F5, OPRM1, STAU2, AGGF1, TPBGL, RGPD3, PTGER3, GLUD2, GYS1, CLCNKA, ZNF28, CYLC1, FAM114A1, GAD2, ZFP92, ZFP64, MICAL1, STYK1, MCHR2, ANAPC2, STMN4, AGL, ZDHHC18, TRMO, MUC17, GRIK5, RPL10, NFYA, SLC12A7, LRP1B, PCGF2, ZFHX4, PIN4, OR5M9, KHSRP, FRG2B, GLRA3, GFRAL, MAGED1, SIGLEC1, BLTP1, SHANK1, TRPC4, ACP1, NDUFB11, ENOX2, IL33R, COL4A5, DENND1C, JRK, PLXNA3, ZFR, PORCN, IGSF9B, ADGRA1, PQBP1, MUC2, FCGBP, PKDREJ, CTAG2, HS6ST1, GM2A, MGAM, PAK2, FAM135B, CCT6B, CEBPB, KRT6C, RIPPLY2, ZNF716, CTSK, ALK, MDGA2, YY2, APOBR, JAK3, PCDH10, KCNH8, TPD52L3, TM9SF1, APBA1, PHF2, FNDC1, CCNB3, TEX2, MCF2, TSC22D3, TST, TLN1, TOP3B, MYH6, MEP1B, PKD1L2, TBL1X, WDR13, COL5A2, FAM184A, NGEF, ACSM2B

Column: mmc5.xlsx-T10-Gene_refGene
Caption: Patient SCLC 2 Annotated Mutations by Sample
Genes (240): OR2M4, PIN4, CTNNA2, PLXNA3, SULT4A1, NHS, MYO5C, NFYA, MST1, FMN1, ZNF98, CSMD2, ZNF536, SLC12A7, RNF113A, OR5B3, BNIP5, NDUFB11, GLRA3, PC, ITM2A, STAU2, ATAD3B, AGAP4, DDX11, FAM135B, ALK, PCDHB13, BCLAF3, HPX, FCGBP, ANAPC2, SERPINI2, GLUD2, RNF144A, DSG1, CHRD, YY2, PDLIM7, TM9SF1, PITX2, PABPC3, MAGED1, GFRAL, TST, CCNB3, CHN1, ISL1, GPAA1, PPEF1, FAM47C, PTGFR, MAN2B1, ATP7A, LIPG, PKDREJ, KRT75, PTPRD, POTEJ, WDR13, GRIK5, TRMO, ENOX2, PAK2, CDKL5, METRNL, MYOCD, ALDH1A1, MUC16, XPO4, MAGEH1, MEP1B, ZIC3, STYK1, ZFHX4, SPATA3, ZNF716, NTM, STMN4, GRIA4, MAGEA4, ST6GALNAC6, CTAG2, APOBR, ARFGEF2, TP53, YBX3, MLKL, PCDHB12, CNTNAP4, XIRP1, GAD2, MYH6, MCHR2, OTOGL, COL5A3, EPHA1, OR5M9, SLC17A5, CCDC86, GM2A, KRT6C, ZDHHC18, PCMTD1, FBN2, TCEAL4, COL5A2, MICAL1, APBA1, SLC8A3, ITIH6, BUB1B, PKHD1, ANKRD36C, MTUS2, PHF2, RIPPLY2, BRINP1, PLD5, PQBP1, ZMYM3, NFKB1, IL33R, MAP7D3, ING3, CTSK, ACSM2B, RPL10, DENND1C, TNFSF8, F5, ADRA1D, CYP2A13, PTGER3, TOX, PKD1L2, PCDHGA12, BRINP2, ITLN2, PIK3CG, MOSPD2, ZNF324B, ZC3H11A, GGT1, F13B, FMR1, PORCN, CDIN1, IL1RAPL1, ZNF534, OPRM1, UCP1, TRO, PHLDB2, PRUNE2, FNDC1, ZNF383, PRDM8, NGEF, OR51V1, RXFP1, DNAJC1, ZNF28, OR2M3, PGR, USP51, USH2A, PSG8, OLFM3, CYLC1, N4BP2L1, TPBGL, SLC9B1, FOXE1, ANKRD30B, ELOA2, STEEP1, POTED, GLCCI1, PP2D1, KRTAP9-8, PCGF2, TCEAL3, MAP10, TBL1X, KIF12, LRP1B, PCDH10, CST4, NEGR1, IGSF9B, FAM184A, MBTPS2, KIRREL3, HOMER2, PARD3, SIGLEC1, TSC22D3, MUC17, FGFR4, KRTAP10-6, ZFP64, CBX4, COL4A5, ARHGEF3, TRPC4, ZFP92, KHSRP, SH3KBP1, PRG4, LDB1, CCT6B, CDK16, PABIR3, ACP1, MCF2, TTN, GYS1, SCNN1D, FAM114A1, KCNH8, HIVEP2, COL6A5, CEBPB, OR9A4, FGF13, DEFB118, ARHGEF38, CYP4Z1, BLTP1, ZNF711, CFAP69, MDGA2, CNTNAP5, RYR2, C10orf95, FGD1, LAMP2, IFNA17, CFAP47

Column: mmc5.xlsx-T11-Gene_refGene
Caption: Patient SCLC 2 Annotated Mutations by Sample
Genes (234): ZNF536, TP53, CSMD2, PCDHGA12, COL6A5, OPRM1, TBL1X, OR9A4, ZNF814, PCDHB12, GLCCI1, CTNNA2, PORCN, FGD1, GLUD2, PCDH15, BUB1B, CCNB3, SCNN1D, IL33R, ZNF383, ATP2B1, MAGEH1, BCLAF3, LRP1B, ATAD3B, MUC2, TOX, ZDHHC18, PSG8, SH3KBP1, GRIA4, SLC12A7, STEEP1, MAP10, FMR1, PIK3CG, PKHD1, KRT6C, GAD2, CYP2A13, PIN4, SULT4A1, CEBPB, MLKL, FRG2B, PCGF2, NDUFB11, YBX3, SPATA3, GOLGA8B, ING3, COL4A5, OR2M4, CDK16, MBTPS2, ZMYM3, HOMER2, C10orf95, CHN1, NFYA, SLC8A3, NGEF, LDB1, APBA1, FRMPD2, ENOX2, YY2, PARD3, NTM, PABPC3, PCDHB2, SIGLEC1, ZFHX4, FBN2, LRCH1, CNTNAP5, SLIT1, OR51V1, OLFM3, MRGPRX3, TEKT1, STYK1, PHLDB2, DENND1C, PCDH10, MEP1B, OTOGL, MOSPD2, USP51, TSC22D3, WDR13, MAGED1, MCHR2, RPL10, PCDHB13, ANKRD30B, ZC3H11A, ACSM2B, APOBR, BFSP2, TTN, ACP1, MAGEA4, IL1RAPL1, ITLN2, PQBP1, PTPRD, ST6GALNAC6, ARHGEF3, GPAA1, FAM135B, RNF144A, OR2M3, IGSF9B, HCAR2, FMN1, TRPC4, ITIH6, PRND, ADGRA1, GFRAL, ZNF711, GLRA3, KRT75, TPBGL, CYP11B1, FGFR4, UCP1, TBC1D26, ARFGEF2, CHRD, MAP7D3, OR5M9, KIRREL3, PRG4, EPHA1, TRMO, RIPPLY2, CYP7A1, CTSK, DEFB118, TCEAL3, PC, COL5A3, COL5A2, RYR2, ATP7A, ZNF534, NEGR1, CTAG2, FNDC1, PLXNA3, F13B, ZNF717, FGF13, BNIP5, MUC19, TRO, NFKB1, PRUNE2, PDLIM7, MUC16, USH2A, ZIC3, FAM184A, TST, PLD5, PTGER3, PGR, NHS, ANAPC2, MDGA2, CCDC86, MICAL1, KIF12, ALDH1A1, CYLC1, PITX2, RGPD3, GRIK5, PKDREJ, ZNF98, POTED, ZNF716, MTUS2, TM9SF1, ZFP92, LAMP2, STMN4, ZFP64, DSG1, CDKL5, PABIR3, SLC17A5, F5, PKD1L2, STAU2, DSPP, FAM114A1, KRTAP9-8, ALK, GYS1, METRNL, HIVEP2, PTGFR, TCEAL4, BRINP1, KCNH8, AGL, FCGBP, ANKRD36C, ZNF28, KHSRP, MCF2, MYH6, MYO5C, PAK2, BRINP2, CNTNAP4, ITM2A, PHF2, ADRA1D, BLTP1, RNF113A, XPO4, XIRP1, LIPG, CFAP47, CUBN, FAM47C, ZNF324B, RXFP1, CCT6B

Column: mmc9.xlsx-SCLC1-refGene
Caption: MuSiC Significantly Mutated Genes
Genes (19): BRINP3, CSH1, HRNR, PABPC3, ACSM2B, MUC12, CDC42EP1, HCN1, TP53, CGREF1, CYBC1, USH2A, LRP1B, OR1S2, MAGED1, NPIPA1, PRB3, RYR2, FRG1

Column: mmc9.xlsx-SCLC2-Unnamed_5
Caption: MuSiC Significantly Mutated Genes
Genes (17): GOLGA8B, PABPC3, USH2A, MUC12, ITM2A, NPIPA1, MUC4, NBPF3, GCC1, ACSM2B, LRP1B, RYR2, KRTAP5-5, CGREF1, ZNF28, MAGED1, TP53

Column: mmc9.xlsx-SCLC3-Unnamed_5
Caption: MuSiC Significantly Mutated Genes
Genes (20): ITM2A, NPIPA1, LRP1B, ZNF28, HRNR, CSH1, MUC4, CGREF1, OR1S2, POTEH, ACSM2B, TP53, RYR2, MUC12, CDC42EP1, HCN1, MAGED1, FRG1, GCC1, USH2A

Column: mmc9.xlsx-SCLC4-Unnamed_5
Caption: MuSiC Significantly Mutated Genes
Genes (16): PRB3, RYR2, TP53, FRG1, KRTAP5-5, NBPF3, ODF1, BRINP3, CGREF1, MUC4, LRP1B, OR4C16, ZNF28, MUC12, HRNR, USH2A

Column: mmc9.xlsx-SCLC5-refGene
Caption: MuSiC Significantly Mutated Genes
Genes (16): PRB3, GCC1, RYR2, GOLGA8B, KRTAP5-5, TP53, PABPC3, OR4C16, CDC42EP1, CGREF1, HRNR, BRINP3, LRP1B, MUC4, ODF1, MUC12

Column: mmc16.xlsx-SCLC_GEP_gene_TPM-T_cell-inflamed_GEP_genes_18_genes_highlighted_in_yellow; mmc16.xlsx-NSCLC_GEP_gene_TPM-Tumor_inflammation_signature_genes_18_genes_highlighted_in_yellow
Caption: T cell-inflamed GEP SCLC_NSCLC Gene TPM
Genes (20): PSMB10, CMKLR1, PDCD1LG2, CD27, CCL5, IDO1, NKG7, ARG1, CXCR6, CXCL9, LAG3, STAT1, CD8A, TIGIT, ARG2, HLA-DRB1, CD276, HLA-E, CD274, HLA-DQA1
